Paper: PMC13575109 (part 5 of 5)
Gene lists read by software from the paper's tables and supplementary files (Rummagene). Names were converted to human gene symbols, whatever the organism studied; row order is not kept.

Column: 41467_2026_76688_MOESM16_ESM.xlsx-Table_S14-Supplementary_Data_14_-_for_Figures_8a_b; 41467_2026_76688_MOESM16_ESM.xlsx-Table_S14-Unnamed_2
Genes (49): PNOC, PENK, SCG3, NXPH3, EDN3, SCG2, GAST, CBLN4, POMC, VGF, CHGB, GAL, APLN, SST, CBLN1, TRH, NXPH1, GALP, NUCB1, CBLN3, UCN2, UTS2, CHGA, DBI, CBLN2, GHRH, AGT, SPX, CARTPT, CALCB, KISS1, UBL5, VIP, NPY, NUCB2, NAMPT, SCG5, CRH, NTS, TAC3, ADCYAP1, PTHLH, TAC1, NMB, NPPC, PDYN, GRP, GNRH1, AGRP

Column: 41467_2026_76688_MOESM17_ESM.xlsx-Table_S15-Supplementary_Data_15_-_for_Figure_8c
Genes (283): IL1RAPL2, GPR45, NMUR2, NR2C2, GPR137, GPR27, TNFRSF10C, NTSR2, GPR171, NR1I2, TLR4, NGFR, GABBR1, CD27, GPR137C, DRD2, RXRG, LIFR, PRLR, NR1H2, CNR1, GLP1R, IL18R1, OPRK1, GHRHR, MC1R, GPR179, GHR, IL33R, ADRB2, TPRA1, CX3CR1, LEPR, TAS2R30, RIGI, VIPR1, NPY2R, OR52N1, GPR63, EDNRB, GPR3, PTGER3, OPRM1, OR9H1, OR6A2, OR2K2, IL1RAP, NR2F6, RXFP1, GPR88, ADGRG1, RORA, GPR139, ADRA2A, IFIH1, PTH2R, ADGRV1, F2RL2, ADGRL2, NPFFR1, NLRX1, GPR183, TAS2R10, GPR143, NPFFR2, OPRD1, NR5A2, NR0B1, TNFRSF18, GPR62, HTR5A, TAS2R20, GRM5, NR2C1, MC4R, PLA2R1, ADGRA1, NR4A2, CELSR3, SSTR1, AVPR1A, NTSR1, PTGFR, FFAR4, NLRP2, IL17RD, NR1D1, GPR162, CD40, TAS2R31, IL1RAPL1, ADGRG2, IL5RA, TAS2R50, ADCYAP1R1, CCKBR, MC3R, GPR101, CRHR1, NR3C1, OGFR, GPR26, OR2L13, FZD4, GPR12, NR3C2, GPR83, CSF2RA, HCRTR1, IL6ST, FZD6, OR2L3, CHRM5, HTR1A, GRM8, MCHR1, GPR17, QRFPR, GPR135, IFNAR2, RELT, OR2W3, GPR153, TAS2R4, GPR108, ADRB1, P2RY1, OPN3, NLRC3, IL13RA1, IL1R1, GRM1, GPR34, SSTR3, ADGRB1, RAMP3, GRPR, OR2T8, DHX58, TNFRSF11B, GPR19, IL2RG, RXRB, DRD1, CHRM2, NLRC5, OPN1SW, NR6A1, IFNLR1, GPRC5B, HCRTR2, IL17RA, NMBR, TACR3, OR51B2, OR2L5, ADGRA3, CASR, ADGRF4, FZD5, IL13RA2, NPY5R, HTR7, ADGRL1, LGR4, CCR10, CHRM4, APLNR, ADGRB3, ADGRB2, OR52N5, TAS2R19, GPR149, TNFRSF21, HTR4, S1PR2, PPARA, OR52H1, GPR75, PROKR1, LGR5, AR, GPR68, GHSR, IL1R2, IL6R, CMKLR2, GPR6, SSTR2, RARA, S1PR1, THRB, NR4A3, OR2L2, HRH3, OGFRL1, PRLHR, GPR61, GPR21, THRA, CCKAR, FZD3, ADGRG6, PGR, IFNAR1, IL17RB, CELSR2, BRS3, OXTR, OR2AK2, IFNGR2, HTR2A, NR4A1, GRM3, CHRM3, ACKR3, GRM7, RXFP2, GPR158, CXCR4, TACR1, IL36R, RELL2, CRLF2, ESRRG, NR2F1, TNFRSF8, HTR2C, ACKR1, GPR85, P2RY12, GPR37L1, GPR37, PTGER4, PROKR2, GPR52, OXGR1, TAS2R13, CNTFR, ADGRL3, SSTR4, TNFRSF25, TAS2R43, MRGPRE, NR1D2, IFNGR1, GPR107, RELL1, OPRL1, CHML, HTR2B, CALCRL, OR51I1, GPR173, TAS2R46, RXRA, ADRA1B, P2RY13, GPR176, GABBR2, RORB, TSHR, GPR137B, IL20RB, ADRA1A, OR51B4, GPR22, F2R, HRH1, AGTR1, ESRRA, GALR1, TNFRSF19, TAS2R3, HTR1B, LPAR1, TRHR, CALCR, PPARD, IL11RA, RAMP1, ESR1, NPY1R

Column: 41467_2026_76688_MOESM17_ESM.xlsx-Table_S15-Unnamed_2
Genes (284): OR51B4, CD27, IL6R, FZD4, ADRA1A, ADGRB1, PTGER4, HTR5A, ADGRV1, CX3CR1, NPFFR1, GPR153, NLRC5, ADGRB2, OPRK1, GRM5, GPR27, GLP1R, ADGRG6, CCKBR, OPN1SW, RORA, OR2T8, GPR61, TAS2R30, RELL2, TAS2R46, FFAR4, IFNAR2, BRS3, NR1D2, RXFP2, NMUR2, ADGRB3, RORB, NR1H2, GPR137C, GRM3, ADGRG2, PLA2R1, MC4R, HCRTR1, P2RY13, PPARA, ACKR3, RXRA, NPY5R, MCHR1, ADRB1, IFIH1, NLRP2, GPR183, NPFFR2, SSTR3, TNFRSF18, EDNRB, ADGRG1, HTR7, GPR149, NR4A3, TAS2R14, GPR37, TRHR, OXGR1, PTGER3, LPAR1, OR52N1, FZD6, ADRA1B, HTR2C, TAS2R19, NTSR2, OPRD1, TNFRSF21, NMBR, PRLHR, CALCR, IL1RAP, TNFRSF11B, NLRX1, NR6A1, GPR37L1, P2RY1, GPR137, OGFR, GPR173, GPR171, NR4A2, HCRTR2, P2RY12, QRFPR, OR51B2, CHRM4, PROKR2, GABBR1, OR2L13, MC3R, CXCR4, CMKLR2, IL1RAPL1, IL18R1, OR2L3, DHX58, IL2RG, F2RL2, S1PR2, IL1RAPL2, MC1R, APLNR, TAS2R3, CNTFR, PPARD, GPR176, GPR107, GPR45, GHSR, TAS2R50, IL20RB, NGFR, OPRM1, CCKAR, IL13RA1, CHRM5, FZD5, GHRHR, CSF2RA, NR0B1, OR52H1, GPR135, GPR75, OR51I1, NR3C1, TNFRSF10C, RXRG, IL6ST, TAS2R43, NR2C1, IL13RA2, TAS2R20, GPR17, HTR2A, AVPR1A, TACR3, GPR179, RELL1, VIPR1, PTH2R, GRPR, HTR1A, HRH1, CRHR1, TNFRSF8, GPR139, RXFP1, SSTR4, LEPR, OR52N5, GPR137B, RAMP1, IL11RA, CHRM3, DRD2, MRGPRE, ADRA2A, HTR1B, TAS2R13, THRA, OR2W3, OR2AK2, CASR, RARA, TSHR, NR2F1, CRLF2, GPR22, HTR2B, PROKR1, TAS2R31, OXTR, TACR1, HRH3, IFNGR2, GPR88, GRM7, OR2K2, SSTR2, GPR21, OR6A2, ADGRA3, NLRC3, IL33R, AR, GPR19, GPR3, TAS2R4, CELSR3, ESRRA, RELT, CHRM2, IL17RA, NR5A2, NR2F6, RIGI, NR1D1, GPR26, CNR1, GPR101, GABBR2, OR9H1, LGR4, PRLR, OPRL1, NTSR1, OPN3, DRD1, GPR63, CD40, AGTR1, GPR12, GPR85, NPY1R, CHML, CCR10, HTR4, GPR143, GPR62, ADGRA1, GPR68, IL5RA, S1PR1, NR2C2, ADGRL3, ESR1, ADGRL1, ADRB2, GPRC5B, GRM1, RXRB, F2R, IFNAR1, LGR5, NR1I2, CELSR2, ADCYAP1R1, ACKR1, IL17RD, IL1R1, NR4A1, CALCRL, OR2L5, GPR158, TLR4, THRB, GPR6, GPR52, IFNLR1, ADGRL2, TNFRSF19, GPR108, IL17RB, OGFRL1, GALR1, NR3C2, TAS2R10, ESRRG, GPR34, GPR83, GPR162, SSTR1, ADGRF4, NPY2R, IL36R, FZD3, OR2L2, TPRA1, IFNGR1, LIFR, RAMP3, GRM8, PGR, TNFRSF25, GHR, IL1R2, PTGFR
